Paper: PMC4306641
Source: Rummagene, which extracts columns of genes from supplementary tables. Genes are given as human symbols even where the study used another organism, and not in the table's order.

Column: v1.xml-Table_2-Class
Genes (10): CCL5, CX3CL1, CXCL10, CXCL9, IL17A, IL22, TLR2, TLR3, TLR7, TLR9
